Source: Rummagene, which extracts columns of genes from supplementary tables. Genes are given as human symbols even where the study used another organism, and not in the table's order.

Genes (5): KRT7, KRT3, KRT1, KRT5, KRT4
Column: 11230_2023_Article_10086.nxml--Sample
Caption: Seven brown kiwi faecal samples from five locations, collected between 20**1**  Brown kiwi (Apteryx mantelli) pooled dropping samples used for morphological and molecular characterisation of kiwi Eimeria speciesK1K2K3K4K5K6*K7

Paper: PMC10129925
